Paper: PMC3285047
Gene lists read by software from the paper's tables and supplementary files (Rummagene). Names were converted to human gene symbols, whatever the organism studied; row order is not kept.

Column: 1757-2215-5-2-S4.XLS-Cohort_1-Unnamed_3
Caption: reanalysed in an identical fashion to mES and mEC data described above (Additional File **4**)  Additional file 4Microarray and functional relationship analysis of primary versus recurrent tumor samples. This file contains genelists of genes upregulated and downregulated in primary versus recurrent tumor samples. This file also contains results of analysis to identify functional relationships between these genes  Click here for file
Genes (682): LARP6, IL20RA, SYNJ2BP, RANBP3, LAMA1, ST3GAL4, DNAJB2, RPP25L, SLCO2B1, TAF11, ENO2, HARS1, ADCY5, NPTX2, RBM22, HLA-A, CSRP2, PGBD5, KCNMB4, MPZL1, LAMC2, C1QTNF7, AGPAT2, CWC25, RRAGB, MBOAT2, INO80B, RBP1, YIPF1, ADCY1, SYNJ1, TCP1, CDK18, PPFIA1, ADGRL1, YIF1B, ENG, VCF2, SLC3A1, PRSS23, MRPL44, ALG14, SMIM3, MED23, ZNF879, GSTM4, RBM38, SGCD, GTPBP2, PAX2, SRP54, SEMA4C, EEFSEC, SMYD3, TDP2, HDAC2, XRN2, RRAGD, MEX3C, QRSL1, SLC22A16, TIMP3, PLEKHB1, ACAD8, NDRG3, PAQR4, ARG2, OSR2, MGAT4B, SATL1, SMUG1, PCDHB6, ECHDC1, FADS6, PRSS8, SQSTM1, C1QTNF3, LIPG, CRABP1, COL4A5, FGFRL1, WFS1, ZNF622, ARFIP2, TMCC1, DACH1, DAP, MAGED2, SAR1B, CD24, HINFP, DTWD1, AKR1B10, PMM1, ACTC1, RAB24, METTL18, LSM14B, FAHD2A, SH3YL1, PPCS, SYK, PHGDH, MGAT1, ASRGL1, FGD1, RAB11A, SPAG7, PEMT, AIG1, TCN2, OTUB1, MRPL23, NUDT16L1, DUSP10, KLHDC8A, CTHRC1, ATG10, ACOT11, ATP6V1C1, UNG, MREG, CERS4, GRN, SLC2A4RG, FKBP1B, DHODH, LAPTM4B, ITGBL1, MGST3, CAPZA1, LAYN, CSPG5, HOXB2, DBNL, FBXO15, TMEM9, DYNC2LI1, ACSL1, STARD10, RAE1, ATG12, B4GALT2, GDPD1, AIFM1, ST8SIA2, IFNGR1, SCARB1, MNAT1, EMILIN1, MLST8, ACOT4, CHID1, RNF152, NARF, PRIM2, NEURL2, ACTG2, MAP7, ZNF691, CYP39A1, CERS5, SLC2A1, PLPP3, PIGQ, PIGT, CD300C, TULP4, FAM110B, TREM1, KDF1, PIGM, POLR2K, SERGEF, EPHX1, GDF15, SLC27A2, UBQLN2, RNF170, ARFRP1, ZNHIT3, RWDD3, CLPTM1L, ENTREP1, GKAP1, POLR3H, YWHAQ, PKNOX2, ZDHHC3, ATP5F1A, CCND1, TBC1D19, ASB8, SLC20A2, SMIM19, TRIP10, ATP6AP1, TMEM54, PDLIM3, KLHL2, PLN, NAP1L3, PSMD8, HS3ST2, TBPL1, TSPYL1, RNF183, DHRS7, YIF1A, WNT11, PHLDA3, PKN1, EIF4EBP1, CGRRF1, TSLP, ELOVL4, RPUSD3, SF3B4, QPCT, SDC2, ANOS1, ZCCHC12, STAU2, ATAT1, ATP6V1B2, NMB, SFTA2, SPOCK1, ADRM1, SBSPON, GINS4, CERS2, ZNF223, RNASET2, PFKP, MORF4L1, PHYH, HK2, APBB1, TPD52L2, FBLN1, BLVRA, OGDHL, NELL1, KREMEN2, BMERB1, PLIN2, CTNND2, PTGR3, MOCS3, CHMP1B, KIAA1191, HOMER2, PHLPP1, AP3M2, TMEM186, KLHL17, ACTA2, NCSTN, POMC, PANK3, ARRDC3, CORO1B, SLC25A26, FAT2, PSMD13, OXCT1, TSPAN3, CYS1, COMMD10, MTERF4, YIPF3, BORCS5, RAB5IF, FAHD1, RCN1, PDE4DIP, MTHFD1L, SELENOP, MRS2, SKIC8, HLA-C, PIPOX, REM1, GPAA1, GNPDA1, GSS, RPRD1A, MTA3, FAM110A, SLX9, RNF25, HNRNPLL, PRMT5, CTSF, SLC18B1, AQP6, CA12, ADM, STK16, PAK6, YBX3, EIF3G, TMEM101, PLEKHG3, BTBD3, NONO, ELAPOR1, TCEAL1, BNIP3, SLC7A8, ATG4B, MORN2, DDIT4, CD4, NKX3-1, FBXW9, GANAB, HLA-E, PLD3, CLK2, FCGR2B, BTF3L4, SNX4, SNF8, POP4, MICAL2, MED7, RAB8B, HACL2, ARMCX1, DMAP1, NRL, DDX41, USP51, GPAT4, GLB1, THOC3, WNT6, TSHZ1, CTIF, STC1, WDR13, SCAMP2, NUDT11, MINDY2, GCLC, WASF1, DKK3, WFDC1, FIGNL1, RAB5B, PLRG1, SLC35H1, YIPF5, MYO1C, CA8, SCRN2, MAPK3, MCRS1, UQCRC2, GPR143, LMNA, SEC13, RGS19, SINHCAF, PRKAR1A, BMP7, LDHB, RABGGTB, PTGES, SH3BGRL2, HINT3, ANTXR1, F2R, THBS2, SNRNP70, CASK, ERBB3, HSPA8, LMO3, MRFAP1L1, EFHD1, TRIM25, ACOT13, SNX1, HES6, HTRA1, PEX3, SLC29A1, NDUFS2, DUS3L, DHRS7B, DNAL1, CEACAM1, ATF4, SERPINE1, KIF2A, ATPAF2, GPS1, GAPDH, TMEM64, CCN2, TIMM44, C8orf33, PATZ1, TIMP1, FXYD6, TTC39B, UQCRFS1, CTSD, PPIE, HSPA12A, NUDCD3, NUP98, LMBRD1, HAGH, MAP3K7, NUDT14, PPP2CB, SERPINE2, PEX7, TSG101, HARS2, BFAR, ZUP1, CHMP2B, LAMP1, ABAT, IDH2, FMNL2, MFAP1, NR2F6, CRISPLD1, ENPP5, GPRASP2, PCP4, ZSCAN31, P2RX4, WDR25, XAB2, CDK5RAP3, TGFB1I1, RPL17, SPDEF, FKBP8, CCNG1, PYCR1, LRPAP1, UBAC2, LGALS3BP, TUBA4A, ARPC1A, ABCF3, RBM7, BFSP1, DNAJB5, RAMAC, IP6K2, ARTN, RAB20, RET, GALT, GMPR, MAPRE1, INA, ACAA2, MATN2, IL13RA1, DECR1, ACAA1, TRIM7, ASAH1, NME6, MTCL1, GPKOW, OAS1, FLAD1, TRIB3, ABHD17A, TPGS2, MPDU1, MRPL2, LRP12, HGD, NUDT6, GET3, SCAND1, PLEKHA5, WDR73, SMPDL3B, FBXW4, HNRNPH2, CIMAP3, KCTD15, BCAM, AEBP1, SPATA7, NLGN4Y, LRATD1, LDHA, IGFBP1, VPS25, YARS1, ABHD12, ILF2, ARHGEF7, ECSIT, SLC25A24, CCNG2, VMP1, MOSPD1, TENM4, SAMM50, ACTN1, PWWP3B, RBKS, TOMM70, POMGNT1, NRIP1, SDR16C5, FXYD3, VDAC1, CFAP53, TST, PCYT2, SPAG11B, COQ6, KIAA0319L, GPRC5B, LMAN2, ICA1, RSAD2, UBXN6, COG7, PCDH1, CCL11, DNAAF11, TFAP2A, TRIM45, CBR4, SMAD5, KIF3B, TXNL1, ILF3, GSKIP, GPR108, LY6E, RBM4B, TMPRSS2, ATF6, MYL5, AADAT, FRAT2, RNF146, LONP1, MFGE8, RFNG, RRM2B, BNIP1, ATP6V1C2, PRDX2, APEX2, LIN37, PLAUR, PEX16, GTF2B, WASHC5, PSD3, CRB3, OSBPL1A, NHERF1, TFF3, COQ7, SENP7, HOMER3, NRG1, TPRKB, VEGFB, FAM20C, NRN1, PPL, LRIG3, TRMT9B, STXBP3, MACROH2A2, FA2H, VDAC3, PERP, F3, MFHAS1, UBL7, TUBB2B, EBNA1BP2, ANK1, KCNJ15, SNAP23, BEND5, SPON2, ETF1, AMIGO2, KCNJ5, PGM2L1, SERPINI1, SLC25A11, TPM1, PLCE1, ELMO2, ZDHHC4, THAP11, GPR137B, ZNF454, BOK, TLCD3A, NECTIN2, QSOX1, CHMP7, MRPL50, ENHO, TIGD6, ACSS2, DYNC2I2, SFRP4, KIAA0753, ANXA5, UBA3, SPTLC1, EIF4E, LAMP2, PMEPA1, ITPR1, SNTB1, SMARCB1, TSNAX, FBXL6, HADHA, LAMC3, PLA2G10, MYO6, ANAPC7, PACSIN3, RIDA, ENTPD3, SIL1, ESM1, SULT1C2, TRIM28, TUSC2, COMMD8, SLC36A4, PDGFC, EYA2, RNF167, TUBA1C, ALG13, CRHR1, ZSCAN9, GLA, FAM234A, FAH, NDUFB6, MRPS16, ANKRD10, RANGAP1, PPIL4, STRA6, TRMT11, TRIM41, HBS1L, MKRN2, TSPAN4, ATP8A2, RTN4IP1, JKAMP, PCBP4, GPX3, E2F5, KCTD1, RDH11, BAG1, IPO13, PLEKHJ1

Column: 1757-2215-5-2-S4.XLS-Cohort_1-Unnamed_9
Genes (246): ZNF280B, HOXD4, TASL, CP, BCOR, KIFC2, TNFRSF13C, PCSK5, RPS8, MCF2L2, ZCCHC24, NPHS2, SLC35G5, ACOX1, CGAS, FBF1, CYP2D6, ELAPOR2, HSD17B12, TAF15, PARM1, ACAA1, KIF1B, GPR171, MT1M, OR6Q1, RARRES1, EFCAB13, PLCB4, FABP4, PDCL2, SEMA3B, KIFC1, TNFRSF17, MICOS10, BLNK, MSL3, CLOCK, ZDHHC8, GPD2, VSIR, BAK1, RXFP4, CLDN16, TAOK2, SPIB, GFM1, SLC17A9, FGF2, NOX1, ELMO3, MECOM, CEP295, LGALS2, CXCL2, DUSP26, JAG1, PXMP4, SMR3A, ELOVL6, CDH23, AOPEP, OR4B1, LAX1, KMT2C, PTX3, ADAMTS1, PCSK4, ZNF429, ADGRG6, TNK2, AQP8, TRAPPC10, OR52N4, DGCR8, ZMYND8, SLC5A1, C10orf71, IRX6, KLF4, PLAC8, HMX3, RSRC1, MT1B, NCEH1, TCF7L2, TRMT61A, ANXA3, WDR75, MTCL2, RARB, ZNF268, IGFL1, OR56A3, P2RX2, KLK13, YPEL2, CEP55, ANKRD13A, CPAP, CACNA1C, KRTAP3-1, ZFP57, GDPD3, TSC22D4, FARP2, TBL1XR1, OR10H5, SKI, ROBO4, VWA2, RCC1, OTOG, FAM24B, ZNF600, HIPK3, SELP, NUP58, CDK5R2, MRGPRX3, PSORS1C2, C9orf57, TM4SF1, PELI2, ABCE1, GATA2, CD163L1, KIFC3, U2SURP, PRG4, PLEKHH1, CACNA1D, SLC41A2, XCL1, EML2, PHTF2, GPRC5C, GRPEL2, CFAP61, FHL1, SLC5A4, ANKRD11, JMJD1C, ADRA2C, BEST4, OR2L2, OFD1, UTP20, TPMT, RPRD2, POLR1B, USP48, AARSD1, DLG3, REP15, COX6B2, FBRS, CXCR3, HAGHL, GNG7, BTK, PAX4, S100B, SMC4, GPM6B, AK5, TMTC1, PDF, PRAME, ADAMDEC1, ADH1C, OR2B11, PLEKHS1, HP1BP3, ATR, SLC6A3, TLK1, SLC35G1, PLIN1, PAPLN, FUT8, PRKCI, DFFB, SNCB, NKX1-2, STX2, SLC5A10, PADI2, ADH1A, SETD2, TRH, FBXL19, CACNA1G, XPO1, PHC3, PARP4, SP140, DCDC2, KANK1, TCIRG1, SHANK3, MIS18BP1, SYP, PGGHG, CDC45, RAC2, MICAL3, UBR3, POLQ, TRARG1, NF1, KLF15, C19orf25, HSF4, GLRX3, KRT3, DRD2, NAALADL2, MPPED2, SEMA7A, LTB4R2, RPL34, LSM8, LRRN4, GPR135, MRRF, NFAM1, FOSL1, CELA2B, KRT71, ALDH4A1, JCAD, VARS1, RPL21, SIT1, CEP135, EFHD2, AOC2, GGT5, APOC2, MBTPS2, ZFYVE19, DUSP15, PHF13, PTK6, OR10A2

Column: 1757-2215-5-2-S4.XLS-Cohort_2-Unnamed_3
Genes (118): CIB1, RNF182, CXADR, EFS, THRA, CD59, RHBDD3, NCALD, CEP83, TMEM87A, PDGFD, SYNE1, CBR3, CRHR1, SLC15A1, CYBB, CAT, POGLUT1, PLA2G4B, KYNU, ZNF20, SLC1A1, ID4, NQO2, CPE, ICA1, IFT74, BMP3, ST8SIA1, MAOB, KRTAP6-3, FOXP1, CEP135, UTRN, EEIG2, HLA-G, TAF2, ZMAT1, ARMH4, KCTD1, HYI, SNUPN, GULP1, HS2ST1, CNIH3, RWDD4, SLC30A5, GCNA, PKD2, CDC14B, MACO1, NFE2L3, MCTP2, COMMD3, EFHC2, KLHL3, OLFML1, SNX16, HLA-DMA, NPTN, GLB1L, CGRRF1, NGEF, ESRP1, EFCAB14, HIGD1B, DYRK2, DSG3, EME1, ITM2C, COLEC11, FBXO15, ZNF280D, FOXF1, SCN7A, ATP7B, PLEKHG1, VEZT, ENPP2, TEX9, TANC2, PCDHB12, SERPINI1, PDZD8, PAM, FUCA1, ZNF26, TSPYL2, RASSF9, HBS1L, LPGAT1, MUL1, AKTIP, RASGRP1, RABGAP1L, CERS2, OXSM, ADAMTSL4, IQGAP1, CNST, TES, SLC39A7, INTU, CGNL1, RFX5, LIMD1, LARP1B, EPHA4, VANGL1, VWF, DNAJC19, PSME4, ACKR3, LY6H, TBC1D4, SLC22A23, CNN2, SNAP25

Column: 1757-2215-5-2-S4.XLS-Cohort_2-Unnamed_9
Genes (86): LCE4A, SOWAHC, FIGN, ENO2, AQP9, DRG2, DRC4, BHLHE22, CLASRP, ELK4, SCIN, S100A8, NEBL, UNC5CL, CEP128, CPOX, NRG2, TMEM74B, TMEM185A, PROCA1, DCLK1, FGF2, ING5, CYB561A3, SLC25A10, TJP3, SAAL1, CHI3L1, PAN3, SCNN1D, GUCY1A2, AGPS, STX1A, LCE1D, SYK, CA12, PIK3C2G, TSHZ2, SFXN2, HK2, TPCN2, HCAR2, GYS1, ARK2C, HSPB2, PSG6, MT1F, MRPL2, MIDEAS, GPI, FBN2, MSRB1, PFKP, TSGA10IP, PCSK5, SPDEF, CCL28, PPARD, ERG28, TMEM80, ZBTB18, HGFAC, CNR2, C10orf71, MMP9, ANKRD37, HS3ST2, PDCD1, MT1X, TRAPPC9, PLAAT3, GAPDH, ASXL3, MIGA2, RNPEPL1, KANK4, IL1R2, NAIF1, SORCS3, RIMKLA, HBB, CDCA2, PRAMEF11, CEBPE, GCDH, IFI27L2
